Gene lists read by software from the paper's tables and supplementary files (Rummagene). Names were converted to human gene symbols, whatever the organism studied; row order is not kept.

Genes (73): FLT3LG, TNFSF11, CCL11, CCL28, KITLG, CXCL10, CSF1, OSM, IL2RB, CDCP1, FGF23, SULT1A1, TNFSF14, FGF21, CCL2, HGF, CD5, IL12B, CD40LG, SLAMF1, CST5, STAMBPL1, CXCL6, TNF, GDNF, CD6, CCL19, CX3CL1, FGF19, TNFSF10, TNFSF12, TNFRSF9, IL10RB, TSLP, IL5, CCL13, SIRT2, IL10RA, IL13, CCL25, NTF3, IL2, LIFR, IL10, CASP8, CXCL11, CCL4, IL7, ADA, CXCL5, NRTN, CXCL1, IL17C, MMP10, CCL20, TNFRSF11B, DNER, IL1A, CCL23, CCL7, IL18, IFNG, ARTN, CXCL9, LIF, CCL8, IL6, CD274, IL20RA, IL17A, FGF5, IL4, IL22RA1
Column: 12672_2025_2692_MOESM2_ESM.xlsx-Sheet1-Unnamed_1; 12672_2025_2692_MOESM2_ESM.xlsx-Sheet3-Unnamed_2

Paper: PMC12095725
